Paper: PMC12438011
Source: Rummagene, which extracts columns of genes from supplementary tables. Genes are given as human symbols even where the study used another organism, and not in the table's order.

Column: PATH-267-181-s004.xlsx-NB1Pre-ligand
Genes (21): SEMA3C, PROS1, NRG1, POSTN, IGFBP3, MIF, IGF1, ANGPTL2, PDGFA, PPIA, IGF2, VEGFB, SEMA3B, SEMA3D, GRN, MDK, PDGFB, PTPRS, GAS6, CXCL12, FGF7

Column: PATH-267-181-s004.xlsx-NB1Pre-receptor
Genes (14): PLXND1, NTRK3, PDGFRA, SORT1, ERBB3, TMEM219, BSG, LRP1, CXCR4, FLT1, FGFR1, NUCLEOLIN, PDGFRB, AXL

Column: PATH-267-181-s004.xlsx-NB1Post-ligand
Genes (74): SEMA3E, TUB, RARRES2, PPIA, LIF, SST, SEMA3G, CSF1, INHBA, BDNF, SLIT2, FGF7, CALCA, ANXA1, PRSS3, SEMA3F, FGF1, CXCL2, CCL14, AREG, TNFSF12, SEMA3B, SEMA3D, ANGPTL4, CALCB, C3, VEGFB, BMP7, NAMPT, ANGPT2, IL11, GAS6, IGF1, CXCL8, LGALS9, PLAU, SLITRK2, HBEGF, BMP8A, PROS1, TGFB3, FGF2, CCL18, GRN, ANGPTL2, IGFBP3, SPP1, ADM, IGF2, IL34, BMP8B, VEGFA, MIF, TGFB2, FGF17, PTN, CXCL12, MDK, CCL2, IL6, PGF, CLCF1, INS, WNT4, NRG1, PDGFB, PDGFA, IL1B, CXCL14, GDF11, TGFB1, PTPRS, CCL5, SEMA3C

Column: PATH-267-181-s004.xlsx-NB1Post-receptor
Genes (52): PITPNM3, SSTR2, BSG, ROBO1, PDGFRA, NGFR, HAVCR2, PTPRD, TNFRSF12A, ALK, F2R, NTRK2, ERBB3, KDR, FLT1, ROBO2, PTPRC, AXL, CDH11, F2RL3, CDH5, CD44, FPR1, P4HB, LRP1, SORT1, TMEM219, CMKLR1, SDC3, IGF2R, PDGFRB, NTRK3, PTPRZ1, PLAUR, PARD3, CALCRL, EGFR, SDC2, SDC4, CCR1, FGFR1, PTPRS, TYRO3, PLXND1, ACKR1, IGF1R, MERTK, FPR3, INSR, CXCR4, CSF1R, NUCLEOLIN

Column: PATH-267-181-s004.xlsx-NB2Post-ligand
Genes (128): HBEGF, NRG3, LGALS9, PTPRS, NPY, FGF10, PPIA, BMP4, PTN, CCL28, SLITRK2, CXCL13, GAS6, ADCYAP1, IL33, VEGFC, CCL3, CXCL10, SLITRK4, ANGPTL1, WNT5A, NRG1, CCL14, TGFB1, NRTN, GAL, ALKAL2, TNFSF12, CALCB, PENK, IL6, POSTN, ANXA1, FGF7, GRN, INHBB, ENHO, CCL8, TGFB2, FGF5, CCL11, CCL4, BMP8B, GDF10, WNT9A, BMP8A, ANGPTL4, IGF2, IL1B, ADM, FGF9, MIF, PRLH, CXCL1, SST, PRSS3, ANGPTL2, CX3CL1, SLIT1, NPPC, C3, BMP6, BMP2, NAMPT, SLITRK6, TUB, SLITRK3, CSF1, IL16, CXCL2, WNT6, MDK, GDF15, GHRH, PDGFC, IGF1, GDNF, SEMA3C, SEMA3A, KITLG, SEMA3G, PROS1, AGT, IGFBP3, VEGFB, PDGFB, CCL2, APLN, VEGFD, RARRES2, CLCF1, NRG2, CGA, CXCL12, C5, PROK2, VIP, CXCL14, GDF11, WNT4, INS, IL34, SLIT2, SPP1, GDF6, SEMA3B, INHBA, PGF, PDGFD, SEMA3F, CXCL8, CALCA, FGF1, WNT11, TGFB3, RBP4, PSAP, WNT3, PLAU, ANGPT1, BMP7, FGF2, PDGFA, LIF, SEMA3E, VEGFA, SLITRK5, OSM

Column: PATH-267-181-s004.xlsx-NB2Post-receptor
Genes (97): ACVR2A, FZD7, VIPR2, FZD6, CX3CR1, NPY5R, FZD3, PDGFRB, GPR83, PTPRD, PLAUR, FGFR2, FPR1, HAVCR2, AGTR1, PDGFRA, CXCR4, OPRD1, P4HB, PTPRS, C5AR1, F2RL1, FLT4, FZD1, ACKR1, CCR5, ERBB3, IL1R2, GPR19, NUCLEOLIN, APLNR, TMEM219, CCR1, TEK, ACKR2, ACKR3, AXL, FGFR1, ALK, KDR, NTRK3, FZD5, PTPRZ1, GALR1, SSTR2, CD4, TSHR, CDH11, FPR3, PROKR1, GPR37L1, PRLHR, PLXND1, LRP1, SDC2, CD44, SDC1, SDC4, FZD2, FLT1, ROBO2, CCR10, PTPRC, TLR4, EGFR, F2RL2, CALCRL, ADCYAP1R1, ACVR2B, MERTK, PARD3, IGF1R, KIT, C3AR1, SSTR1, SDC3, SORT1, TNFRSF12A, OPRM1, MCAM, FZD8, F2R, CMKLR1, FZD4, BSG, F2RL3, CDH5, CSF1R, STRA6, ERBB4, ROBO1, NPY1R, TYRO3, NPR2, IGF2R, TGFBR2, INSR
